Paper: PMC9294538
Gene lists read by software from the paper's tables and supplementary files (Rummagene). Names were converted to human gene symbols, whatever the organism studied; row order is not kept.

Column: fmicb-13-869479.nxml--Fraction
Caption: and 100% of Glc and 100% of DGD for fraction F2 (containing only III; **Table 2**)  Characteristics and distribution of the core structures and the polar head groups of purified major lipids of Thermococcus barophilusF1F2F3F4F5F6F7
Genes (5): F5 ATP5PF F7 F2 F3
